Paper: PMC6615864 (part 2 of 3)
Source: Rummagene, which extracts columns of genes from supplementary tables. Genes are given as human symbols even where the study used another organism, and not in the table's order.

Column: elife-46793-supp1.xlsx-Fig7B_PhenDC3_all_screens-Fig7B_PhenDC3_sensitisers_Venn_diagram
Genes (339): MRPL38, PIGX, SLC18B1, MRPL24, LETM1, LATS1, USP15, LIMCH1, IRAK2, PCNX4, CCL26, PABPN1, ZNF778, ZNF865, KRABD1, PPP6C, PTK7, GABRA5, KPNA4, NBN, ACAD9, TRAPPC8, YWHAE, SLC7A3, USP19, CRIP1, ZFR, MPHOSPH8, LRRC41, ITPR2, TFEC, SIX5, ZNG1F, ANKRD27, JAKMIP2, MCM2, LSM5, STEEP1, ZNF462, PPP1R18, OSBPL11, UTRN, ZNF800, STARD3, MC3R, JPH3, CNGA4, ELMO3, PDE10A, WDR4, H2BC15, THBS2, TIGD5, RRP15, ZNF350, GATB, VAMP8, NINJ2, GTF3A, RIPPLY1, PHACTR4, RMND5A, CASTOR1, JARID2, ZNF860, UBE2M, NUP58, ZNF208, TTF1, MRPL54, NF2, ULK1, MCM10, RTP5, IRF2, PROKR1, EAF2, DKC1, RPL7, CACNG3, MED13, MPV17L, AIM2, CDC6, MAP3K4, SNRPB2, HBA2, KIAA2013, MCOLN1, TMEM158, CHRD, RPA3, CORO1C, SIAH2, GPR108, SCRT1, CDC37, TTK, OR5I1, ACVR2B, CHD8, TNFRSF19, TBL2, HARS1, RACGAP1, PLCG1, HBEGF, ARGLU1, UQCR10, EFCAB7, ATG2A, POP5, SRCAP, SIAH3, TIMELESS, LRCH4, IGFBP6, RPSA, PKMYT1, CDC42SE1, PLPP7, EIF4E, CDC7, SRSF2, LARP1, PUM1, H4C5, NICOL1, HTR6, TOMM20, ZNF212, LRRFIP1, ZIC5, CFAP263, ZBTB7A, BMS1, BEND2, MAPK7, CEP41, EI24, TRAPPC12, NOX5, ADH6, CSN2, ATAD3A, RPS29, SCYL2, SOCS5, SLC15A5, YME1L1, SLC6A1, SH3GLB2, EIF2S2, SGMS1, NCKAP1, SPATA31E1, NUBP2, SLC25A52, ZNF496, SON, CHCHD3, BCLAF1, DCP2, RNF214, ANAPC4, EFCAB6, IDH3A, OR2C3, LHX4, TCEA3, LATS2, ZNF490, FHIP2A, RNF141, MED8, MMP2, FGFR3, CARS1, H2BC18, RIN1, AURKB, BOP1, RAB14, SHOC2, HINT3, KATNBL1, EIF1AX, LPGAT1, SPATA2, WFDC11, ZNF479, TRPV4, CLSTN3, ATAD3B, SNPH, KCNH1, CACUL1, GOLM1, CROCC, FOXL2, CHAF1B, BHLHE41, PHF2, WDR77, COX11, ABCG8, ICAM3, SMCO4, JUND, RBM5, ZNF133, FCRL5, NDUFS1, SYT15, ZNF736, UBE2G1, KIF14, ODC1, ZFP3, MCRS1, CHTF18, SMAD4, USP7, AFAP1L1, OR1A2, ACTR6, EIF3D, ZNF426, RANBP2, HERC2, UBR5, RPL23, PRKD1, CREB3L1, OSGEP, SDE2, COLEC12, TOMM22, OR2AE1, TRIM35, METTL17, POLI, PPP1CB, UBE2H, LMTK1, FBRS, CACTIN, VAPA, MRPL12, OR6V1, CENPB, TRMT10B, DNAJC2, QDPR, GRIA1, MYL12B, RPL9, MZT2A, DACH1, XYLT2, SFTPA2, PICK1, USP5, PNPLA8, CFAP20, ROCK2, VNN2, CENPN, HCLS1, MYCBP2, SMC1A, HBA1, TP73, ARHGAP28, USP42, RPL39, ZMYND8, ZC3H18, NPEPL1, MMP26, ORC1, PLAAT4, CTSV, RIOX1, CATSPER2, ISX, CYLD, KHDC4, CAPN10, MED23, SLC2A2, PRB4, SLC22A14, FBXL14, RAPGEF3, DEK, CKM, PRMT8, SLC11A2, MDC1, RUNX1, KCNG4, ZNF830, PDE3B, GALNT8, ARHGAP4, CLDN25, ZNF598, ATP1A3, SYTL3, ZC3H14, CSTF1, PSAT1, LCE3A, KHDC1, XPO4, ITGB1, OGDH, MFNG, HMGB1, ZBBX, OBSL1, CEP85L, LAMB1, NDUFS5, WDR90, MIER3, SAMD1, KAT5, GMPR, CERK, VCP, PRKACG, MBD2, RNF2, CDK8, ITPA, FBXO42, PLEC

Column: elife-46793-supp1.xlsx-Fig7B_PhenDC3_all_screens-Unnamed_1
Genes (178): ALK, SOX5, TUFM, ASNS, TFAM, WTAP, CHEK1, PDZD8, MFAP1, SUGP1, MRPL3, TIMM50, CDK13, RPL29, ANLN, CSNK1A1, TBCE, UQCRC2, PSMC4, EIF2AK4, CHMP2A, TOX4, USP39, STIP1, PRPF39, POLRMT, CFDP1, HSPA4, YEATS4, DNAJA3, NARS1, SRSF10, MRPL30, CCNC, BCL2L14, YARS2, RB1CC1, ATP5PB, SSB, IMP4, ATP5PO, ZRANB2, GOT2, EXOSC2, CIP2A, MRPL35, CUL3, UBE2Q1, UTS2B, MRPL23, H2AZ1, FAM117B, MRPS5, MTPAP, KEAP1, ELAC2, UBA2, FAM174B, MTBP, HAPSTR1, NDUFB6, CCNT1, RPLP1, AHSA1, HSP90AB1, PNISR, HSPA14, TBPL1, PCNA, MED24, GABRA6, SFSWAP, TNPO1, NCAPG, MRPS15, MRPS10, HNRNPC, CASP8AP2, RTEL1, MRPS9, THAP12, CCNE1, AIFM1, DHX36, RNF20, DDX6, WDR82, JUNB, NCAPH, SF3B3, EEF1A1, SOD2, SUPT20H, MRPL2, ZNF93, USP9X, TSPAN7, UBAP2L, XRN1, UBTF, PTBP1, TFIP11, TMOD4, TUBGCP3, USP37, RBX1, CAND1, DYRK1A, METTL14, MASTL, ADAR, ARIH1, ZEB2, PDPK1, SLC39A10, UTP20, SLC25A3, SSU72, XRCC4, POLG, SREK1, ABCB1, TIPIN, AHCYL2, NUBPL, DSN1, CCDC6, SRRM1, PNN, PIK3C2A, EAPP, TIMM23, MRPL37, MRPL11, CYC1, SPACA7, TIAL1, OR5L2, CFAP410, ZNF397, CCAR1, NEDD8, EWSR1, ARNT, RNPS1, ATRX, RACK1, RTRAF, RYBP, MRPL18, EIF3H, ZMPSTE24, ZC3H4, BRCA2, HNRNPU, HSF1, LUC7L3, ADSS2, DIDO1, GRSF1, COX4I1, MRPL47, UBA3, DHX38, METAP1, NDUFA5, NCBP2, OGFR, RFC4, NDUFB5, CCDC93, TXN, RNASEH1, TXNRD1, RFC2, BAHD1, NMT1, CDK12

Column: elife-46793-supp1.xlsx-Fig7B_PhenDC3_all_screens-Unnamed_2
Genes (41): HNRNPA1, RTTN, MPHOSPH6, POLR1A, EMG1, UBA5, TARDBP, PTGES3, HAUS3, PAICS, SIN3A, CRLS1, THOC3, RBIS, OR5AK2, FUS, API5, RAE1, MBD6, ITGA9, RPS13, RMP64, RPA1, DHX9, DDX3X, CHD4, HNRNPM, NPM1, USP1, TM4SF19, SMC2, PPP1R8, ERG28, SLC40A1, SNRPD2, POLD2, ZRSR2, RAD17, PALB2, WDR36, ZNF177

Column: elife-46793-supp1.xlsx-Fig7B_PhenDC3_all_screens-Unnamed_3
Genes (9): SNRPA1, POLA2, ZNG1A, RNF207, TRIM29, SLC4A7, FIP1L1, TXNL4A, TOMM40

Column: elife-46793-supp1.xlsx-Fig7B_PhenDC3_all_screens-Unnamed_4
Genes (21): CAMSAP2, SLU7, ZNG1B, NSD2, FASTKD2, SUGT1, TCERG1, SAE1, PMPCB, HTATSF1, WEE1, CUL1, BRCA1, FCF1, AHCYL1, ELOB, GAR1, NARS2, DDX42, CNBP, TOP1

Column: elife-46793-supp1.xlsx-Fig7B_PhenDC3_all_screens-Unnamed_5
Genes (7): MYC, RGPD6, ABCB7, TRA2B, RGPD5, DDX5, MDM2

Column: elife-46793-supp1.xlsx-Fig7B_PhenDC3_all_screens-Unnamed_6
Genes (16): AARSD1, SRSF1, ZMAT2, MAPK1, CIMAP3, SYNCRIP, NCAPH2, DBF4, CLTC, ANKRD11, CCND1, NONO, RECQL4, HNRNPA2B1, SCFD1, EIF4A3

Column: elife-46793-supp1.xlsx-Fig7C_PDS_all_screens-Fig7C_PDS_sensitisers_Venn_diagram
Genes (156): MRPL11, CNEP1R1, MUC13, RNF34, NDC1, GPR45, TMEM258, TMEM200A, KIF23, OR1N1, NDN, NCAPH2, QRSL1, DRAP1, RAD9A, KRT76, RPL9, FZD10, ASB12, MIDEAS, ADIRF, KDM4B, UBAP2L, SLC25A34, LYSMD3, ISCU, BMS1, OR1A2, HAUS7, PRDM14, SMG1, ICAM3, COL8A2, ZFP36L2, SMARCC2, NKX2-1, ZNF879, TOMM40, VCP, KDM5D, RECQL4, AP1G1, EIF5AL1, XRN2, GARNL3, ZSCAN25, ZNF154, PICK1, ETS1, CDC37, ADAMTS15, RAX2, OR10A5, ISLR2, PRRC2A, PITX1, ARNT, ZMYND8, OR6T1, HAVCR1, ANAPC15, RPAP2, RPL24, RPSA, TMEM254, HJURP, ASCL3, CFDP1, SPATA31E1, TANGO6, IRS1, ARHGDIG, GLUD2, OXLD1, WDR82, NDUFB5, DMXL1, IL11, SRCAP, ZNF778, IRAK2, EMG1, TMEM273, PSKH1, SLC11A2, RAE1, ST8SIA6, CKS1B, FIP1L1, ANAPC4, SUPT20H, PDPR, ARF4, COG3, SOX5, MOB4, PXDNL, CCDC22, CREB3L3, GOLGA3, COX18, URB1, COX4I1, PTP4A1, DYNLRB1, ATAD3A, KATNBL1, PRMT8, ANAPC11, MBD2, TMED2, YARS1, RAF1, CD4, KHDC1, SMAD4, QDPR, ADH6, LETM1, ATOSA, PRXL2A, APOA1, RANBP3, OR2C3, RPL37A, ZNF84, MRPL38, SPPL2A, CSTF1, CKM, XAB2, BATF, ZNF687, PKD2L1, POLR2J, IFNG, SGK3, MUC4, ZNF865, ZNF679, FBXW11, AURKB, COX11, ATP6V0C, RPLP1, ZMYND11, ABHD12B, METTL26, SCFD1, BOD1L1, C21orf58, RPA3, CRTAC1, CIMAP3, TLCD3B, OR52E8

Column: elife-46793-supp1.xlsx-Fig7C_PDS_all_screens-Unnamed_1
Genes (99): MRPL30, HOXD4, RBIS, VBP1, EIF3H, DEK, LAMTOR5, ASXL2, PDZD2, RRN3, CCND1, SPEN, RAD17, PIAS1, NDUFS7, TAF2, NFRKB, MPHOSPH6, NFYC, CDK12, RPS11, MBD6, ACO2, PCNA, CT45A6, PSMC4, PPRC1, PAICS, CCNT1, RGPD6, HSF1, SMARCE1, POLR1A, RGPD5, MTA2, CRLS1, ATP5PO, SIN3A, ITGA9, ZFR, CCAR1, SMARCA4, MRPS9, XRN1, NSD2, RTTN, NHP2, BUB3, YARS2, DNA2, UBA5, ADSS2, RACK1, NUBP2, CHEK1, SNRPC, PAX7, ABCB1, MRPL3, WDR59, AHCY, CCDC6, ZRSR2, TIMM50, RMND5A, CDK9, ELF2, CSNK1A1, PDPK1, MRPS15, DKC1, TBPL1, PTPN1, ELP4, NSF, RMP64, ZMAT2, TNPO1, PPM1D, THOC3, SMARCB1, CT45A2, FBXO42, TUFM, TLN1, RHEBL1, SNRPD2, CDC7, SRRM1, PPP1R8, PRKCD, PTGES3, SSB, HARS1, RNF20, ERG28, MFAP1, OGDH, CBFB

Column: elife-46793-supp1.xlsx-Fig7C_PDS_all_screens-Unnamed_2
Genes (90): HTATSF1, RNPS1, HNRNPA2B1, API5, PRPF39, RPL29, CHAF1B, FASTKD2, ADAR, SLU7, ZNG1B, SUGT1, GRSF1, RYBP, MYCBP2, ZNG1F, CYC1, OR6X1, TARDBP, UBA2, SSU72, SLC8B1, MRPL18, XRCC5, DIDO1, TFIP11, MRPL35, SRSF1, RPA1, HTR6, RPL39, CCDC93, ZC3H18, WTAP, AARSD1, RANBP2, RAD51, UTS2B, MRPL37, MDM2, TUBGCP3, ARHGAP28, OR5L2, ANLN, SPACA7, TIMM23, ATRX, MTPAP, NPM1, METAP1, THAP12, FAM117B, HAUS3, MRPS5, NARS2, PMPCB, PNN, SETD5, SFSWAP, RFC2, OR5AK2, HNRNPU, MRPL47, LMTK1, DDX3X, IMP4, TERT, DDX5, EXOC5, OSTC, EEF1A1, NUBPL, CFAP410, DHX38, EAPP, CARS1, TAF4, SLC25A3, ATP6V0D1, LUC7L3, MAP2K1, MCM10, DDX6, STIP1, BHLHE41, WDR7, NDUFB6, SLC39A10, FAM174B, SREK1

Column: elife-46793-supp1.xlsx-Fig7C_PDS_all_screens-Unnamed_3
Genes (15): RPL36, NCAPH, USP39, PABPN1, DBF4, MYBBP1A, FILIP1L, ZNF736, EHMT2, MCPH1, ZMIZ1, KIF14, DPY19L2, RPS13, ZYG11A

Column: elife-46793-supp1.xlsx-Fig7C_PDS_all_screens-Unnamed_4
Genes (28): USP1, FUS, HNRNPM, LSM7, PALB2, HCFC1, MRPS10, GAR1, ABCB7, UBE2H, NEDD4L, BRCA1, BAP1, MYC, DDX42, SCGB2B2, POLD2, TOP1, BRCA2, DDX10, TRA2B, POLQ, CLTC, ANKRD11, USP37, IDH3A, CIP2A, NCAPG

Column: elife-46793-supp1.xlsx-Fig7C_PDS_all_screens-Unnamed_5
Genes (21): MTBP, SRSF2, UQCRC2, CNBP, TCERG1, CUL1, EWSR1, SAE1, CHD4, AHCYL1, DHX9, UTP20, ASNS, WEE1, FCF1, TXN, SKP2, TIMELESS, ELOB, TERF1, WDR36

Column: elife-46793-supp1.xlsx-Fig7C_PDS_all_screens-Unnamed_6
Genes (21): NUCLEOLIN, TOX4, CAMSAP2, DNAJA3, MAPK1, OR2S2, HSPA14, SNRPA1, LSM5, HMGB1, ASIC3, TNIK, MDC1, MASTL, OR13C4, CHMP2A, SLC4A7, SRSF10, SLC25A52, CDK13, EIF4E

Column: elife-46793-supp1.xlsx-Fig7F_PhenDC3_and_PDS-Fig7F_PhenDC3_and_PDS_sensitisers_Venn_diagram
Genes (60): ATAD3A, FBXO42, KATNBL1, NCAPH, SLC11A2, AURKB, COX4I1, SOX5, ICAM3, ZNF865, ANAPC4, ZNF736, ARNT, CFDP1, UBAP2L, OR1A2, COX11, KIF14, CSTF1, LETM1, OR2C3, RMND5A, RPL9, PICK1, HARS1, CKM, SUPT20H, ZFR, BMS1, ZNF778, RPA3, NUBP2, MRPL11, ZMYND8, NDUFB5, WDR82, USP39, PRMT8, DEK, IRAK2, CDC37, SMAD4, OGDH, MRPL38, UBE2H, RPLP1, IDH3A, DKC1, FIP1L1, KHDC1, RPSA, SPATA31E1, MBD2, PABPN1, CDC7, QDPR, VCP, SRCAP, ADH6, TOMM40

Column: elife-46793-supp1.xlsx-Fig7F_PhenDC3_and_PDS-Unnamed_1
Genes (35): CSNK1A1, CCAR1, NSD2, RNF20, ATP5PO, ABCB1, ADSS2, MFAP1, YARS2, MRPL30, CIP2A, TBPL1, EIF3H, CCDC6, CDK12, MRPS15, BRCA2, HSF1, MRPS9, PCNA, MRPL3, SSB, USP37, MRPS10, TNPO1, PDPK1, PSMC4, NCAPG, TIMM50, TUFM, CHEK1, RACK1, SRRM1, CCNT1, XRN1

Column: elife-46793-supp1.xlsx-Fig7F_PhenDC3_and_PDS-Unnamed_2
Genes (97): MPHOSPH6, CHD4, PNN, FUS, UQCRC2, PTGES3, FASTKD2, CYC1, LUC7L3, SIN3A, CRLS1, MRPS5, MTPAP, RPL29, MTBP, OR5AK2, SLC39A10, SUGT1, SREK1, NARS2, ZNG1B, ERG28, HNRNPU, UBA5, IMP4, THAP12, PALB2, CFAP410, HNRNPM, EEF1A1, ASNS, MBD6, RPA1, MRPL47, SSU72, UBA2, FAM117B, RNPS1, TARDBP, PMPCB, SFSWAP, HTATSF1, FAM174B, SLU7, TXN, MDM2, POLR1A, RBIS, TFIP11, PAICS, USP1, EAPP, RMP64, THOC3, GRSF1, MRPL35, SPACA7, RFC2, METAP1, SNRPD2, RAD17, PRPF39, RYBP, POLD2, STIP1, DDX5, ATRX, EWSR1, OR5L2, TIMM23, RTTN, TUBGCP3, RGPD5, CCDC93, ANLN, NPM1, WTAP, DHX38, DHX9, NUBPL, DIDO1, MRPL37, UTS2B, SLC25A3, PPP1R8, NDUFB6, DDX6, ITGA9, RGPD6, ADAR, HAUS3, API5, ZRSR2, UTP20, MRPL18, DDX3X, WDR36

Column: elife-46793-supp1.xlsx-Fig7F_PhenDC3_and_PDS-Unnamed_3
Genes (11): ABCB7, FCF1, ELOB, TCERG1, TRA2B, CNBP, WEE1, MYC, CUL1, SAE1, AHCYL1

Column: elife-46793-supp1.xlsx-Fig7F_PhenDC3_and_PDS-Unnamed_5
Genes (7): SLC4A7, DBF4, CAMSAP2, CLTC, MAPK1, ANKRD11, SNRPA1

Column: elife-46793-supp2.xlsx-Fig6Sup1C_DMSO_shRNAs-gene
Caption: with direct G4-targeting, nucleic-acid-related GO terms were enriched (Figure 6—figure supplement 1F & G, **Supplementary file 2**)  Supporting data for Figure 6—figure supplement 1 and Figure 7—figure supplement 1.List of shRNAs/genes from venn diagrams and table statistics for GO analyses from Figure 6—figure supplement 1 and Figure 7—figure supplement 1. Each data tab is labelled with its corresponding originating figure
Genes (186): TBCE, DDX6, NCKAP1, EFCAB7, PTGFRN, ARHGAP1, AIM2, POLQ, DNA2, ZNF778, ELP4, MRPL47, HTATSF1, DDX17, PALB2, DLG1, MTERF2, TIMM50, CDC6, DRG1, SLMAP, ZEB2, BEND6, DBF4, PTPN1, ADAMTS15, SLC29A1, DEK, TMEM200A, ZNG1A, HOXB4, ZRSR2, PRB4, SHOC2, RNF217, CTSV, YBX1, SCYL2, TPK1, ACSS3, HNRNPF, ADSS2, PRKCI, DYRK1A, WRN, SGK3, TCEA1, SDCCAG8, CNIH1, SMARCC2, RRN3, MASTL, FAM184A, F2RL2, VPS52, FAM117B, PSAT1, CHCHD3, SLC4A7, PDK4, SMG1, RAB14, SIN3A, ZMPSTE24, ATRX, PUM2, HAPSTR1, KATNBL1, COX18, SNRPB2, TAS2R60, CCAR1, PTGES3, ZNF804A, OR5AK2, FASTKD2, PIK3C2A, FAM120B, SAE1, LARP4B, HOXC4, LMTK1, USP1, MSH4, EFCAB9, LPGAT1, OR5T1, TNPO1, HNRNPA2B1, RALGPS2, GABRA4, CT45A2, USP7, NOD1, SREK1, RACK1, TTC13, ACSL6, PDPK1, OSTC, PARP1, ULK4, TUBGCP3, CCNH, MORF4L1, LY96, THAP12, CA5B, MTMR9, TMED2, CSTF1, BEND2, ITGA9, RSKR, RAE1, ALDH8A1, HNRNPA1, PHACTR4, HDAC4, LTN1, CEP162, RPL39, DDX5, RPE, OR5W2, CASTOR1, EXOC5, TLN1, EMG1, PDZD2, IGF1R, CDH26, SOCS5, TIPIN, PNPLA8, CT45A6, DSN1, TTF1, BRCA2, THOC3, CASP8AP2, TRAPPC8, OR13C3, ACTR6, GRIA1, PRMT3, TCFL5, ADH5, RTTN, CHEK1, EAPP, DBX2, EIF4H, RNPS1, PKD2, MTPAP, HVCN1, TXNL4A, PTBP1, SUGT1, LARP1, SYNCRIP, XRN2, MDM2, OR10A4, TAF4, POLR1A, WDR36, AP3B1, ANLN, KPNA4, FBXW11, NAT8, RPL29, TESMIN, TBX18, FGD4, GOLM1, VPS54, CSN2, DNAJC2, ZNF217, SRRM1, GABRA6, TCERG1, PGRMC2

Column: elife-46793-supp2.xlsx-Fig6Sup1C_PhenDC3_shRNAs-gene
Genes (756): SUGT1, MGAT2, UBE2G1, SMC2, DNAJC2, LYPLAL1, DACH1, CDC7, LMO7, RFC4, MTA3, STARD3, TNIK, CNBP, FILIP1L, EMG1, CROCC, CHEK1, OR2H2, SMARCC2, BAP1, TIMM23, SLC15A5, ZNF426, HERC2, HVCN1, PTPN1, PAICS, ADAR, AGTPBP1, ISX, TARDBP, FAM117B, USP39, NCAPG, ZNF20, DDX17, GARNL3, FBXW11, IFI16, SLC40A1, RAD17, ERCC6, HOXB4, MRPL12, THOC3, CCNC, SNRPD2, ORC1, FBXO42, RAB14, HDAC11, TOX4, PRMT8, VPS53, MRPL47, FAM174B, LRRC41, MFNG, PRDM11, CFAP263, TUBGCP3, UBTF, QDPR, DMRTA1, GRSF1, RPL7, NAP1L1, ATG2A, SGMS1, MRPL23, OSTC, OR5B2, RTEL1, RIPPLY1, NMT1, NCAPH, CDC6, TXNL4A, BMS1, LCE3A, RYBP, HNRNPM, MPV17L, KDM5D, POLI, ZNG1B, TNFRSF19, MMP26, VPS52, RNPS1, TMEM273, PIK3C2A, PNPLA8, METTL14, CERK, TESMIN, NCKAP1, GPR45, CSNK1A1, DHX38, DCP2, IGFBP6, KAT5, BUB3, ARIH1, ELAC2, MRPL54, RNF20, EIF5AL1, CLSTN2, UTRN, SOX5, SNRPC, CT45A6, EFCAB9, BLM, GALNT5, SUPT20H, TIGD5, XAB2, PPIP5K2, VN1R1, WDR36, GRIA1, RNF141, SRSF10, XRN2, KAT2B, ISCU, DPY19L2, SMAD4, BOP1, POLA2, POLD2, ATP13A4, NCBP2, JAKMIP2, CHD4, RTTN, CRLS1, H2AZ1, ACSS3, BRCA2, POLG, DRAP1, GOT2, TTC13, UBR5, ANLN, CLTC, IDH3A, SMYD5, MYCBP2, USP9Y, CCDC6, DKC1, SCAF8, RECQL4, CDK8, HINT3, CCNT1, SLC29A1, ADH1C, ESRP1, EIF3H, TMEM87B, MORF4L1, TIPIN, HOXC4, CELA2B, METTL17, ANKRD11, PABPN1, NDFIP2, RRN3, SFTPA2, SUGP1, NELL1, HSP90AB1, OR4X1, CHCHD3, SSB, OR5AK2, HDHD2, IMP4, KEAP1, OGFR, NOD1, MRPL18, KATNBL1, LRRN3, ZC3H18, PGM2L1, IRAK2, TERF1, CHRNA6, ARGLU1, RPLP1, MED24, KIT, LTN1, SLC7A3, NDUFB6, ITGB1, TBCE, CCDC93, TSPAN7, STIP1, NUBPL, OR9G4, ZBTB7A, SAR1B, TM4SF19, TRAPPC8, TAAR2, TOMM22, OR5W2, TRMT10B, RTRAF, HJURP, HDAC4, PALB2, ZNF778, NFYC, MYBBP1A, BCL10, TXNRD1, HBA1, RNF217, SLC11A2, COX11, ADSS2, AURKB, OR6A2, CSTF1, NSD2, SIN3A, YME1L1, ATAD3A, PRKACG, XRCC6, ANO4, RNF182, CSN2, OR5L2, ABCB1, ABCB7, TIAL1, S100PBP, XPO4, NDUFS5, ITIH5, ZNG1F, AHSA1, NAT8, GOLGA3, PKMYT1, NDUFS1, CBLB, ATP6V0D2, UTS2B, FZD10, ZNF562, SLC39A10, FIP1L1, TSLP, RNF214, VCP, MRPL35, WTAP, ASB5, FBRS, ATP6V1G3, PDCL2, CCR6, NPC1, OR10A4, REV1, PRG3, PCNA, PMPCB, EAPP, FGD4, RPE, ZNG1A, CASTOR1, RPL36, PPP1CB, TFAM, TRPV4, RNASEH1, CASP8AP2, ZNF679, ACTR6, ANKRD27, MCM10, PI4K2B, SFSWAP, ZFP3, GABRA6, ALDH8A1, MRPL38, FGFR3, MRPS9, VAPA, DDX3X, PDPR, AMOTL1, USP37, NHP2, RPTOR, NXF2, MED8, PSAT1, PRKD1, TXN, CLUL1, NEDD8, SRSF1, POLQ, HBA2, HNRNPU, MAP3K4, RGPD6, H2BC15, TMOD4, TCERG1, ZYG11A, STT3B, THAP12, SMARCB1, ARNT, MAP2K1, ALKBH6, BHLHE41, FAM170A, RBM43, MTA2, CFAP410, CCNE1, NUBP2, SNRPA1, MAPK1, RNF34, ULK1, SCYL2, PRDM14, ASB12, LATS1, CCNH, RPL39, FAM120B, ZFR, CAMSAP2, SSU72, DSN1, SLC25A3, SLAMF7, MRPS10, SKP2, MPHOSPH6, CERS2, ARHGDIB, ATM, TSPYL2, ZNF496, ROCK2, ATP5PB, MBD2, TBL2, RECQL, BRIP1, SLC35A1, STK24, SLCO4A1, CDH26, ZBBX, FCF1, FASTKD2, COX4I1, CCDC22, ADH1A, FBXL14, CTSV, UBAP2L, SLC2A2, ITPR2, EHMT2, RPS11, DNAJA3, GATB, EXOSC2, RBM5, LY96, TNPO1, ELMO3, MRPS15, RACK1, ZNF154, NARS2, UQCRC2, PDK4, ITPA, POLRMT, WDR59, BCL2L14, PUM1, DMXL1, TRA2B, DEK, ZNF177, SYTL3, RFC2, PHKA1, PRRX2, CYC1, TMEM258, SLC22A14, OR10H1, ZNF92, EIF2AK4, POLR1A, YEATS4, BEND6, OGDH, IFNG, UBE2H, FAM184A, XRCC4, LDHAL6B, RRP15, AMT, CDC42SE1, NSF, EIF4A2, OXR1, ZRANB2, SYNCRIP, ELP4, COLEC12, UQCR10, CHD8, EFCAB7, GABRA5, TMED2, UBA5, NDUFA5, NDUFB5, DBF4, RPL37A, OR4N5, LETM1, WEE1, MRPL30, ZFP30, SREK1, RUNDC3B, FHIP2A, SMARCD3, SMG1, ECE1, SYT2, RBX1, TUFM, PUM2, PRKCH, BBS7, WAPL, AHCYL1, MUC4, GABRA4, ACOXL, WRN, SGK3, USP15, NDC1, VBP1, CFDP1, MCM2, SAE1, PTGFRN, CUL3, RANBP2, OLIG2, MCOLN1, ZNF804A, TFIP11, SRRM1, TBPL1, GPR183, TIMM50, SOD2, ZMIZ1, MTERF2, SPACA7, MTPAP, OR2W1, SNRPB2, FOXL2, DYRK1A, DRG1, KIF14, ARF4, CNIH1, SPEN, LPGAT1, CKM, GAR1, SRSF2, AIM2, FAM186A, DNA2, MDC1, JUNB, TLCD3B, TERF2, TTK, YARS2, NDUFS7, API5, TICAM2, OSGEP, EIF4A3, RNF138, HMX2, MYC, PPP1R8, KPNA4, SLC4A7, RPL9, LATS2, CDK13, PDE3B, OR1D2, ARHGDIG, PITX1, ZNF800, BCLAF1, ZNF397, WDR77, RPSA, UBE2M, CHAF1B, PARP1, ABCG8, EIF4H, RMND5A, STAG2, ANKRD12, MED13, BRCA1, DIDO1, KHDRBS1, ALK, PDPK1, PSKH1, USP42, ATP5PO, MTBP, PGAP1, ZNF93, INSL4, MS4A14, EXOC5, DCAF12, ABHD12B, OR6X1, SHLD2, NARS1, DDX5, SMC1A, RAD9A, PRKCD, SOCS5, MSH4, PTBP1, USP9X, DHX36, CDK12, ARPP21, CENPN, MRPL2, HAS2, MICA, DDX6, TCEA1, UBE2Q1, HTATSF1, PPM1D, HARS1, ITGA9, ELF2, OBSL1, HAUS3, USP7, HCFC1, BEND2, AIFM1, TMEM200A, RAF1, MMP2, ADD1, PXDNL, WDR82, TP73, RMP64, PSMC4, CRTAC1, ZNF208, CREB3L3, PRB4, CT45A2, MDM2, RAB27B, CCAR1, AHCY, PNN, BAHD1, RB1CC1, UBA2, ATRX, LAMB1, EAF2, CBFB, NPM1, RNF2, ACVR2B, HSPA4, FUS, ODC1, OR5B17, CAND1, CA5B, ASNS, ANAPC4, MFAP1, MRPS5, CHMP2A, ZEB2, EIF4E, NFRKB, ZC3H14, ZMPSTE24, RPS13, SF3B3, ELOB, NSUN5, EEF1A1, COX18, RPA1, LMTK1, SRSF9, HSF1, TIMELESS, ATP1A3, RAE1, PHACTR4, OR10T2, LUC7L3, KIF23, JARID2, OR13C4, PRPF39, HNRNPA1, CHTF18, MRPL11, NUP58, PTGES3, ZRSR2, RPL29, PTK7, ARHGAP4, AHCYL2, EWSR1, IGF1R, YWHAE, THBS2, NBN, TERT, TOMM40, ACAD9, ATAD3B, MED23, ZMAT2, RACGAP1, HERPUD1, RGPD5, USP1, RHEBL1, RPL23, TAS2R60, DHX9, TBX18, NXF1, PDZD2, ZNF479, HAPSTR1, FXR2, CACNG3, OR10H5, DDX10, PHYH, ERG28, AFAP1L1, CIP2A, SLC6A1, ADH5, ASXL2, TOP1, CUL1, RIN1, RBFOX2, ACO2, HIGD1C, CDK9, COMMD3-BMI1, HSPA14, CFAP20, XRN1, TCFL5, PNISR, MC4R, CLSTN3, VAMP8, PDZD8, RBIS, HTR6, MCRS1, UBAC2, TLE6, OR2S2, PKD2, METAP1, LARP4B, KHDC4, TXLNA, MRPL37, ZNF490, CARS1, PHB1, XYLT2, MBD6, GOLM1, UTP20, MASTL, C1orf174, MRPL3, PTP4A1, ZC3H4, UBA3, DDX42, SLU7, HNRNPC, TPK1, RPA3

Column: elife-46793-supp2.xlsx-Fig6Sup1C_PDS_shRNAs-gene
Genes (722): ATP13A4, CAND1, UTRN, TARDBP, SLC11A2, PPIP5K2, GRSF1, ARF4, ADAMTS15, OR6A2, ULK4, DHX9, OLIG2, CNGA4, RANBP3, SLC15A5, ZBTB2, GLUD2, SKP2, COMMD3-BMI1, SNRPB2, CSN2, HOXC4, DDX17, IGF1R, NDC1, TIPIN, ALK, PDZD2, XRN1, PGM2L1, OR13C3, RHEBL1, ZNG1A, RRP15, FILIP1L, SOCS5, ADAR, XRN2, DYNLRB1, TAAR2, PDPK1, DYRK1A, MC3R, RPL29, AHCYL2, CDK13, RAB14, TAF12, WASL, NMT1, MORF4L1, TBX18, WEE1, ATP5PO, STARD6, WDR36, WDR7, MRPL37, FHIP2A, TTC38, PRG3, BRCA1, TAF2, NOD1, EIF4H, ATP6V0D2, C1orf174, MCM10, RPE, SYNCRIP, OSTC, FCF1, DCP2, ATP6V0E2, SNRPD2, RTTN, NBN, LARP1, NEDD4L, PNPLA8, CBFB, NFYC, RFC4, FAM174B, ZNF208, RPL39, HNRNPF, AMT, CHRNA6, TAF4, CRLS1, HARS1, RPLP1, HINT3, DDX6, ETS1, ELF2, POLD2, MASTL, VSTM4, RFC2, ANKRD11, ATG2A, UBA2, ELOB, FIP1L1, JAKMIP2, PRRX2, DRAP1, LMO7, EAPP, ACP6, SGK3, SH3GLB2, SYT2, SPPL2A, GARNL3, NCAPH, TMED2, DOCK4, PTGFRN, BCL10, XAB2, UTS2B, MTA2, PRRC2B, RECQL4, NCAPH2, OR5W2, ZNG1F, LTN1, PTBP1, NFRKB, HVCN1, LGALS9B, AHCY, PDE10A, MTPAP, POLRMT, ATM, EWSR1, RBIS, DLG1, HAUS3, NSD2, TXNRD1, ACAD9, RMP64, RGPD6, BLM, TMEM158, SREK1, RPE65, ZYG11A, TIMM23, PALB2, SUGT1, DRG1, PPM1D, FGD4, SFTPA2, ZC3H18, NCR2, PKMYT1, SPEN, BRCA2, CRTAC1, RNF138, DBF4, SLC2A2, VPS52, NDUFS5, TBPL1, SMARCE1, TIMELESS, SLC7A3, BHLHE41, CCND1, DDX3X, IFI16, HNRNPM, CT45A2, CHAF1B, ZNF462, PHYH, BRIP1, TXNL4A, OR5L2, PHACTR4, SRSF1, HCFC1, SNPH, NGRN, PSKH1, RPL7, ABCG8, PNISR, NEFH, CERS2, MPHOSPH6, ZNF397, SCGB2B2, TRAPPC8, OXR1, OR2H2, RTRAF, THAP12, TXLNA, AIFM1, LRRFIP1, HAVCR1, CYC1, CREB3L3, HNRNPA2B1, WTAP, SRSF10, AP1G1, SLC4A7, HERC2, SPACA7, TOP1, MRPL11, TCERG1, RPA1, MRPS10, AURKB, NDUFS7, MRPL23, DYRK1B, GAR1, TSLP, DNAJA3, BEND6, BCL2L14, DDX42, CCNE1, ASXL2, H1-4, RMND5A, TP73, SAE1, NSUN5, KRTAP19-7, SMC1A, KPNA4, CCAR1, TAS2R60, ZFP36L2, SIN3A, COX18, NPM2, BRD2, TCEA3, EIF5AL1, SDCCAG8, ELP4, GOLGA3, BMI1, RPL24, YARS2, SIAH3, FBXO42, WASHC4, HDAC11, TSPAN7, GSX1, CHD4, LPGAT1, PABPN1, ACVR1, OR4X1, CTSV, TLE6, IDH3A, IGFBP6, RAD51, OR6X1, SAMD1, HNRNPL, NSD1, XRCC5, FAM117B, MFNG, CCDC93, H2BC15, POLG, QDPR, SRSF2, RACK1, CSNK1A1, TMEM167B, ELAC2, MED24, EXOC5, SRRM1, PMPCB, DBX2, ZC3H14, ERG28, ATP6V0A2, PI4K2B, ATP6V0C, DACH1, SMARCC2, DMRTA1, HMGB1, ATRX, PRB4, KCNC3, PDK4, ARHGAP1, SLCO3A1, IFNG, STX11, EFCAB7, IKBKB, RNF34, DUSP6, SLC39A10, EEF1A1, API5, NCKAP1, MDM2, TFIP11, KAT5, MAPK1, TSPYL2, GRIA1, RBX1, UBA5, RNF141, USP39, ABHD6, MRPL54, SMARCD3, STT3B, SSU72, MMP26, PICK1, OGDH, CDK9, FBXL14, HTATSF1, RALGPS2, ESRP1, DKC1, ZBBX, PIM3, CFAP20, TP53I11, VCP, OSGEP, HDAC4, TNPO1, PRDM11, PTP4A1, TMEM200A, MRPS9, MYC, OR5AK2, THBS2, TIMM50, PAICS, NCBP2, EIF4A1, ANLN, FZD10, KHDRBS1, MRPL12, AHCYL1, FXR2, EIF4E, HBA2, PCNA, UBE2H, TTC13, TM4SF19, TCEA1, ZNF426, ZMYND11, DHX38, COX4I1, JUNB, UQCR10, OR5B2, ARHGAP28, TICAM2, COG3, CASTOR1, PLPP7, HBA1, ASB12, INSL4, VN1R1, OR2S2, NPC1, PGRMC2, CT45A6, ZNF800, RRN3, NDUFB6, CLSTN2, ATAD3B, PTK7, ATP6V1C1, POLR1A, PCDHGA2, USP19, LARP4B, CHCHD3, MRPS5, MDC1, MYBBP1A, EHMT2, ORC1, CDC6, CCDC6, LHFPL6, RAX2, ACTR6, OR1D2, USP1, ITGA9, JARID2, MCPH1, SHLD2, ZNF865, TCFL5, MRPL38, ISCU, MYCBP2, DNA2, HDHD2, ACSS3, RUNDC3B, EMG1, YBX1, ADCK5, RAE1, LMTK1, DIDO1, ARIH1, MRPL2, WRN, TBL2, SLC8B1, RNASEH1, RAF1, CLUL1, HERPUD1, INO80B, SMAD4, CFAP410, MRPL47, GABRA6, PDE3B, RANBP2, BAP1, METTL17, MCOLN1, TRA2B, LSM7, SLMAP, PPP1R8, ZEB2, TRIM33, ZNF93, AMOTL1, KCNH1, FBRS, RNPS1, SETD5, ZMAT2, TMOD4, PRKCD, BUB3, TNIK, ZNF879, SMARCA4, TGFBRAP1, TERT, ZNG1B, CFDP1, UQCRC2, KATNBL1, CDC42SE1, CDC7, TFAM, PSAT1, CACNA1S, ZC3H4, ZNF562, RAD9A, UBE2Q1, LGALS9C, RBM43, KIT, ASNS, POLQ, CSTF1, CC2D2B, COX11, SMARCB1, TERF1, HSPA14, ST8SIA6, CASP8AP2, HSF1, TAF6, LHX4, ALKBH6, IMP4, DDX10, DDX5, NDUFA5, MFAP1, ZNF84, ZNF778, PSMC4, SFSWAP, OGFR, XRCC6, PAX7, AARSD1, AHSA1, CA5B, MRPL18, TLCD3B, ZNF479, SLU7, MUC13, RPL9, NAP1L1, NHP2, PXDNL, USP7, BOP1, HOXB4, ARHGDIG, LDHAL6B, WDR59, DMXL1, ZCCHC17, MTBP, CNBP, ECE1, STIP1, SLC29A1, TTK, FUS, BMS1, NARS1, TMEM258, ASB5, PNN, RAB3C, BATF, DSN1, MUC4, MPV17L, RAD17, MRPL3, SNRPC, RPAP3, GATB, PRDM4, ACO2, GALNT5, LRRC41, WDR82, MIEF1, RBM5, VAMP8, CHEK1, POLA2, ATP5PB, SGMS1, CUL1, DHRS4, ATP6V0D1, CIP2A, RYBP, CENPN, PARP1, H2AZ1, PRKCH, NPM1, NUP58, CHTF18, GTF2B, RGPD5, VBP1, NUBP2, DPY19L2, ITPA, SOX5, ATP1A3, PTPN1, MSH4, CLTC, ZNF687, RDH10, RPL23, MRPL30, SLC12A7, GNPTAB, NCAPG, CDK12, GOLM1, SMCO4, DEK, LAMTOR5, RNF20, ABCB7, TOMM22, RAB41, EXOSC2, NDUFB5, CARS1, SLC25A3, ZMPSTE24, TUFM, FBXW11, PHB1, ZRSR2, KDM5D, SLC6A1, EIF4A2, SNX27, ZMIZ1, OR2W1, THOC3, CACNG3, ZFR, AP3B1, HSP90AB1, KIF23, SP1, TLN1, ATAD3A, RAB27B, ZNF350, LETM1, ZNF154, PTGES3, RPS11, TOX4, CBX4, MAGEA6, NDUFS1, MBD6, SNRPA1, CCDC22, ZNF804A, CCNC, ZNF496, ZNF177, LY96, METAP1, UTP20, HNRNPU, TUBGCP3, PRPF39, PIK3C2A, TBCE, ABHD12B, NARS2, MAGEA3, CORO1C, CCNT1, MAP2K1, ZNF674, MBD2, LUC7L3, SMG1, NSF, HTR6, SSB, ACVR2B, PUM2, ZNF490, MAP3K4, HOXD4, TMEM273, GRIPAP1, USP37, ADH1C, TXN, RTEL1, MMP2, FAM120B, CDH26, IRS1, UBAP2L, HIKESHI, ANAPC4, SLC35A1, PIAS1, HSPA4, ABCB1, ACOXL, NUBPL, KEAP1, GRWD1, ADSS2, RPL36, SLC22A14, MRPS15, PPRC1, PRDM14, FASTKD2, EIF3H, RIN1, ZNF679, ODC1, NDN, CHMP2A, MRPL35, TOMM40, CLDN5, HAUS7
